Gene lists read by software from the paper's tables and supplementary files (Rummagene). Names were converted to human gene symbols, whatever the organism studied; row order is not kept.

Genes (13): AKT1, AXL, BRAF, CDK4, EGFR, KIT, MAP2K1, MAP2K2, NF1, NRAS, PIK3CA, PTEN, RAF1
Column: ijms-22-05115.nxml--PATHWAY
Caption: emergence of resistance to BRAF-targeted therapy remains a significant challenge for patients with MM (**Table 1**)  Representative list of mutations contributing to resistance mechanisms to targeted therapy in melanoma. + → resistance; +/− → partial resistance; − → responseCell CycleCCND1CDK4CDKN2AMAPKNRASCRAFBRAFV600EMAP2K1MAP2K2NF1MAP3K8 (COT)RTKEGFRIGF-1RAXLKITPDGFRβSOX10T. microenvironmentPI3K/AKTPIK3CAPTENSmall GTPases (other than RAS)RACMetabolic rewiringMITF

Paper: PMC8150731
